Paper: PMC12489311
Source: Rummagene, which extracts columns of genes from supplementary tables. Genes are given as human symbols even where the study used another organism, and not in the table's order.

Column: kjcn-2025-00143.nxml-Table_2-Group
Genes (14): ACKR2, C12orf57, C2, C3, C4A, C5, C6, C7, C9, CENPX, DIO2, MAB21L3, SUPT20H, UBA7
